Paper: PMC7480082
Source: Rummagene, which extracts columns of genes from supplementary tables. Genes are given as human symbols even where the study used another organism, and not in the table's order.

Column: fmicb-11-02069.nxml--TLR
Caption: signaling pathways. The top 10 most up-regulated genes in each pathway were listed in **Table 1**  Top 10 up-regulated genes in each of the Toll-like receptors (TLR), RLG-L-like receptors (RLR), Nod-like receptors (NLR), chemokine, and hepatitis signaling pathways activated by DTMUV replication in DEF cells24 hIRF7IFNBIFNARIG-IIRF1MDA5STAT1TLR3PIK3CAFADD
Genes (7): CCL5 CXCL8 IFNB1 IKBKE IRF7 STAT1 TLR3

Column: fmicb-11-02069.nxml--RLR
Genes (9): FADD IFNAR2 IFNB1 IKBKE IRF7 NFKBIA PIK3CA STAT1 TLR3

Column: fmicb-11-02069.nxml--NLR
Genes (9): CXCL8 DHX58 IFIH1 IFNB1 IRF7 NFKBIA RIGI STING1 TRIM25

Column: fmicb-11-02069.nxml--Chemokine
Genes (9): DHX58 FADD IFIH1 IFNB1 IRF7 NFKBIA RIGI STING1 TRIM25

Column: fmicb-11-02069.nxml--Hepatitis
Genes (9): CXCL8 GBP1 GBP2 IRF7 RIPK2 STAT1 STING1 TRAF5 TRPV2

Column: fmicb-11-02069.nxml--Unnamed_6
Genes (9): GBP1 GBP2 IFNB1 IRF7 RIPK2 STAT1 STING1 TRAF5 TRPV2

Column: fmicb-11-02069.nxml--Unnamed_7
Genes (9): ADCY8 CCL19 CCL20 CCL5 CXCL8 NFKBIA PIK3CA RAG2 STAT1

Column: fmicb-11-02069.nxml--Unnamed_8
Genes (9): ADCY8 CCL19 CXCL8 DOCK2 NFKBIA PIK3CA PTK2B RAC2 STAT1

Column: fmicb-11-02069.nxml--Unnamed_9
Genes (9): CXCL8 IFIH1 IFNB1 IRF1 IRF7 NFKBIA RIGI STAT1 TLR3

Column: fmicb-11-02069.nxml--Unnamed_10
Genes (9): FADD IFIH1 IFNB1 IRF1 IRF7 PIK3CA RIGI STAT1 TLR3
